Paper: PMC4742230
Gene lists read by software from the paper's tables and supplementary files (Rummagene). Names were converted to human gene symbols, whatever the organism studied; row order is not kept.

Column: pcbi.1004711.s009.xlsx-Table_S9_Quake_Heart-Target_Gene
Caption: personal medical records are in fact observed for all five genomes (Table 1 and **S9**)  The set of binding loci and predicted upstream factors for the Quake “abnormal cardiac output” prediction in Table 1.(XLSX)  Click here for additional data file
Genes (19): ADRA1A ADRA1B ARSB CACNB2 CDC42 CDH2 DDAH1 ELN FXN MLYCD NPPA NRG1 PDLIM3 PLN PPARGC1A PPARGC1B RAF1 RXRA TMOD1

Column: pcbi.1004711.s011.xlsx-Table_S11_Angrist_Skin-Target_Gene
Caption: The set of binding loci and predicted upstream factors for the Angrist “epithelial cell morphogenesis” prediction in Table 1.(XLSX)  Click here for additional data file
Genes (16): BASP1 BCL11B BMP4 CTNNB1 EPB41L5 FZD7 GATA3 GDNF GREM1 HEG1 IHH PAX2 PAX8 SALL1 SIX2 WT1

Column: pcbi.1004711.s011.xlsx-Table_S11_Angrist_Skin-All_Matching_TFs
Caption: The set of binding loci and predicted upstream factors for the Angrist “epithelial cell morphogenesis” prediction in Table 1.(XLSX)  Click here for additional data file
Genes (37): AR BBX DMRT2 FEV FOXD3 FOXG1 GATA6 GMEB2 GSX2 HOMEZ ISL1 MTERF1 MYT1 NFATC1 NFYA NR1I2 NR3C1 PBX1 PGR PRDM11 PRDM16 SATB1 SIX2 SIX4 SP100 SRF TBX2 TP53 VSX2 WT1 ZBTB12 ZBTB7B ZFY ZNF143 ZNF148 ZNF333 ZSCAN4

Column: pcbi.1004711.s010.xlsx-Table_S10_Church_Narcolespy-Target_Gene
Caption: The set of binding loci and predicted upstream factors for the Church “preganglionic parasympathetic nervous system development” prediction in Table 1.(XLSX)  Click here for additional data file
Genes (8): EGR2 HES1 HES3 HOXA1 HOXB1 HOXB2 PLXNA4 TFAP2A

Column: pcbi.1004711.s012.xlsx-Table_S12_Gill_Sodium-Target_Gene
Caption: The set of binding loci and predicted upstream factors for the Gill “decreased circulating sodium level” prediction in Table 1.(XLSX)  Click here for additional data file
Genes (6): EDN1 NR3C2 SLC26A3 SLC4A4 TXNIP WWOX

Column: pcbi.1004711.s012.xlsx-Table_S12_Gill_Sodium-All_Matching_TFs
Caption: The set of binding loci and predicted upstream factors for the Gill “decreased circulating sodium level” prediction in Table 1.(XLSX)  Click here for additional data file
Genes (19): ALX1 BARHL2 BARX2 BSX CDX2 EBF1 FOXG1 FOXJ1 IRF5 MAFB ONECUT2 PARP1 POU3F3 POU6F1 RARG SIX4 TFCP2 ZFY ZNF35

Column: pcbi.1004711.s013.xlsx-Table_S13_Lupski_Myelin-Target_Gene
Caption: personal medical records are in fact observed for all five genomes (Table 1 and S9–**S13**)  The set of binding loci and predicted upstream factors for the Lupski “regulation of oligodendrocyte differentiation” prediction in Table 1.(XLSX)  Click here for additional data file
Genes (16): ASPA BMP4 CTNNB1 CXCR4 DLX1 DLX2 HDAC2 HES1 HES5 ID2 ID4 LINGO1 OLIG2 PPARG SHH TCF7L2

Column: pcbi.1004711.s013.xlsx-Table_S13_Lupski_Myelin-All_Matching_TFs
Genes (31): BHLHE40 DMRT2 ESRRG GLIS3 IRF7 JUNB KLF10 LTF MTERF1 MYPOP NKX2-3 NR2E3 NR4A2 PBX3 POU6F1 PRDM16 RUNX1 SP100 SPIB SRF STAT3 USF2 VDR ZBTB1 ZBTB12 ZBTB18 ZFP42 ZFY ZNF143 ZNF281 ZNF691
